Paper: PMC8927776
Gene lists read by software from the paper's tables and supplementary files (Rummagene). Names were converted to human gene symbols, whatever the organism studied; row order is not kept.

Column: Table1.XLSX-Supplementary_Table_1-Supplementary_Table_1
Caption: Click here for additional data file
Genes (200): ABCA1, ABI1, ACVR1B, ACVR2A, ADGRE1, ADM, ADORA2B, ADRM1, AHR, APLNR, AQP9, ATP2A2, ATP2B1, ATP2C1, AXL, BDKRB1, BEST1, BST2, BTG2, C3AR1, C5AR1, CALCRL, CCL17, CCL2, CCL20, CCL22, CCL24, CCL5, CCL7, CCR7, CCRL2, CD14, CD40, CD48, CD55, CD69, CD70, CD82, CDKN1A, CHST2, CLEC5A, CMKLR1, CSF1, CSF3, CSF3R, CX3CL1, CXCL10, CXCL11, CXCL6, CXCL8, CXCL9, CXCR6, CYBB, DCBLD2, EBI3, EDN1, EIF2AK2, EMP3, EREG, F3, FFAR2, FPR1, FZD5, GABBR1, GCH1, GNA15, GNAI3, GP1BA, GPC3, GPR132, GPR183, HAS2, HBEGF, HIF1A, HPN, HRH1, ICAM1, ICAM4, ICOSLG, IFITM1, IFNAR1, IFNGR2, IL10, IL10RA, IL12B, IL15, IL15RA, IL18, IL18R1, IL18RAP, IL1A, IL1B, IL1R1, IL2RB, IL4R, IL6, IL7R, INHBA, IRAK2, IRF1, IRF7, ITGA5, ITGB3, ITGB8, KCNA3, KCNJ2, KCNMB2, KIF1B, KLF6, LAMP3, LCK, LCP2, LDLR, LIF, LPAR1, LTA, LY6E, LYN, MARCO, MEFV, MEP1A, MET, MMP14, MSR1, MXD1, MYC, NAMPT, NDP, NFKB1, NFKBIA, NLRP3, NMI, NMUR1, NOD2, NPFFR2, OLR1, OPRK1, OSM, OSMR, P2RX4, P2RX7, P2RY2, PCDH7, PDE4B, PDPN, PIK3R5, PLAUR, PROK2, PSEN1, PTAFR, PTGER2, PTGER4, PTGIR, PTPRE, PVR, RAF1, RASGRP1, RELA, RGS1, RGS16, RHOG, RIPK2, RNF144B, ROS1, RTP4, SCARF1, SCN1B, SELE, SELENOS, SELL, SEMA4D, SERPINE1, SGMS2, SLAMF1, SLC11A2, SLC1A2, SLC28A2, SLC31A1, SLC31A2, SLC4A4, SLC7A1, SLC7A2, SPHK1, SRI, STAB1, TACR1, TACR3, TAPBP, TIMP1, TLR1, TLR2, TLR3, TNFAIP6, TNFRSF1B, TNFRSF9, TNFSF10, TNFSF15, TNFSF9, TPBG, VIP

Column: Table1.XLSX-Supplementary_Table_3-Supplementary_Table_3; Table1.XLSX-Supplementary_Table_4-Supplementary_Table_4
Caption: Click here for additional data file
Genes (7): LDLR, MMP14, MYC, PTGER4, RIPK2, ROS1, TNFAIP6
